Source: Rummagene, which extracts columns of genes from supplementary tables. Genes are given as human symbols even where the study used another organism, and not in the table's order.

Genes (20): ATP5PF, BAG6, C12orf57, C3, C4A, C5, C6, C6orf47, C7, CLIC1, DIO2, ENPP3, F10, F2, F8, GPANK1, MAB21L3, NDUFA2, UBA7, WHR1
Column: pnas.1713362114.sd05.xlsx-TSC1_screen-Assay_Well

Genes (22): ARHGEF15, BAG6, C2, C3, C5, C6, C6orf47, C7, C9, CLIC1, DIO2, DIO3, ENPP3, F10, F2, F7, F8, F9, GPANK1, NDUFA2, UBA7, WHR1
Column: pnas.1713362114.sd05.xlsx-TSC2_screen-Assay_Well

Paper: PMC5740648
